Source: Rummagene, which extracts columns of genes from supplementary tables. Genes are given as human symbols even where the study used another organism, and not in the table's order.

Genes (730): ARID1B, PWP1, PUM1, DNAJC16, LARP7, TGIF2, DGLUCY, GRID2, VASH2, SMARCAD1, MTM1, PRDX1, SMG7, BMP2, EXPH5, RPL9, NDUFA11, COPS7A, CEP95, EGR3, SEPTIN6, RSF1, PER2, HEXIM2, ACTR1A, ABHD11, ARID5B, PPP1R10, DIAPH3, CA2, LSM4, B4GALT6, CER1, HIKESHI, UBR1, IWS1, ANO8, LAMTOR2, GGPS1, PIH1D1, PRKAR1A, SLC7A5, FOXJ2, AGO2, PHF23, NDUFB5, MLH1, LSG1, GXYLT1, TEAD2, MAGED2, DNAAF9, ZIC1, KDR, DUSP12, UBR5, RPS29, NIT1, RPL30, RBM39, POU5F1, LARGE1, TIPIN, HNRNPK, PCNX3, MKKS, DSCC1, ZIK1, ILF3, DCAF11, LOXL2, PTPN2, PCSK5, HBP1, RPL36A, ST3GAL2, OGT, ZNF428, ZNF770, MRPL43, NBR1, IER5L, FZD10, CDC45, ADGRL1, IFI16, ATF3, NOL6, JPT1, HSP90AB1, ENPP2, RNF31, CREB3L4, NMU, MTSS1, NOC3L, TXNDC12, PTPN3, FAM76B, BCL9, GADD45G, MUS81, RAD54B, TNFAIP2, ARF4, TSC22D1, PLPP1, DHRS3, C20orf96, TLE1, TBC1D10B, RASL11B, TCF7L2, CFAP20, MRPL47, COMMD7, APEX1, LSM3, GNA13, ATP6V1G1, HEPH, KDM3A, AAMDC, SDE2, PCBP1, ARHGAP1, PRCC, UBP1, AKT1S1, EXOSC5, CCND1, VAT1, PRDM14, PDCL, ARHGAP11A, NEMF, CDC14B, PHAX, MSL3, HDAC9, SRSF4, HUWE1, TSTD2, NSD3, NIP7, SFXN1, SNAPC1, CLIC4, RASGRF2, PRR11, PRPF19, ROR1, KIF11, PPP2R1B, APH1A, BUB1B, PNISR, CTH, HESX1, PCF11, VWA5A, CYB5R2, BUB3, EXOC5, ENSA, MORF4L1, NEDD4L, MRPS31, LINGO1, RIC8B, COL12A1, SKA2, CIAO2A, CDH2, TIMM9, VPS35, SLC44A1, TALDO1, SMIM3, NDUFB8, UBC, CNOT8, ALCAM, ERRFI1, RIF1, CALR, HMOX1, H2AX, TCAF1, FOXO1, DPP3, SKIL, HNRNPA1, DDX5, RCOR3, PPP1R11, RAB3GAP2, FZD2, PIK3R3, PHF8, RMI1, AP2A1, PPM1N, H2AC18, AQP2, STAT3, HMBOX1, SH3GL3, ZNF300, HELLS, SERPINA1, BCLAF1, TPM3, KLF5, XRRA1, GET3, SDHD, ZSCAN2, ZNF217, SGMS1, RBM23, BCAT1, MORF4L2, HECTD2, ADAR, ELAVL2, DPYSL3, FBXO16, COMMD3, CDH3, MAT2B, SSR4, SCAF4, RDH11, IGF2BP3, ZNF286A, MTF2, ZNF331, FGF2, RTN2, AJUBA, CRIM1, AASDH, PNMA1, TMEM63A, FUS, ARL4D, RNF24, C14orf119, KAT6A, ARRDC3, CBX3, LRRN1, RAB5A, DDA1, NAA38, SET, PPP1R15A, KIF20B, NUCKS1, AP3B1, AMOTL1, ANP32A, STXBP2, TMSB10, FBXW11, FIP1L1, OSGEP, TMEM109, SC5D, SALL1, CISD1, DPH6, ELP6, POLR3E, BAMBI, SNRPD3, SPCS2, HSP90B1, HSPA13, OIP5, SAV1, PLEKHA3, NFE2L3, NKTR, CXCL5, CEP131, WDR77, PAXBP1, NME7, DTNA, BTF3L4, SENP2, RBBP9, SPIRE1, CBY1, SAP30, USP49, ATP5PB, POLDIP3, COA7, PPM1B, EOMES, RPS3A, SUGP2, KIAA0319L, PPP2R5C, KATNBL1, CDK14, NSUN3, TBC1D17, MAN2C1, UBE2D3, SEMA6A, PGAP3, SLC3A2, SSBP3, ZEB2, CAVIN3, ARMC6, INO80D, WBP11, DHX38, RAD23A, SFRP2, ARID4B, PRNP, SULF1, TMEM123, RGS10, TARBP2, TIA1, SNRPN, MRPS11, PLIN2, TMEM160, LYPD1, IRX2, VCPKMT, C1orf174, ACOT8, BCKDHA, SNRPA, JADE1, MED25, GSK3A, FARSA, DDX17, ANKHD1, RRN3, UBE2C, LEFTY2, GRK6, WDR81, TCF20, INHBA, RAB15, ANP32B, VIM, FBXO11, TRIT1, AVEN, NEBL, KANK1, SCNN1A, ZIC3, ACIN1, CACHD1, ATF4, DPYSL2, PDPN, NOTCH1, SUSD6, ERBB2, ZNF668, PIP4P1, MAST1, OBSL1, PNP, SINHCAF, ABCB7, TAL1, PTN, PSMB1, H2AJ, XAB2, PIN4, HMG20A, LRP2, CEP89, RRS1, NCDN, CALM2, PIP5K1C, TCF7L1, ZNF281, MED17, CCN1, DDX39A, CAPRIN1, TMEM108, RAB25, CCDC93, ING4, SF3B5, TSLIG3A, FZD3, ACO2, RBPMS, TAF12, ZNF677, NAA30, DDX21, FZD1, SUFU, NDUFA2, CA4, B3GALT4, H2AC25, CFL1, ABLIM1, PRKRIP1, NCBP1, FXYD5, MDC1, NBAS, NUSAP1, FANCC, PRORP, FOXN3, TLE3, USP7, MAP3K11, KCNN2, ARF3, SCNM1, TTF2, RPL15, WDR36, LRAT, ORC6, HSD17B12, GTPBP3, FRAT2, SASH1, UFM1, ARFGEF1, ACOX1, PAK1, NUFIP2, SCG3, CACNA2D1, YJU2, GRHL2, OLFML3, SFPQ, USP44, DKK1, H4C3, FEZ1, FANCF, SRSF7, RBM22, OGA, ORC1, G3BP1, REST, EMC9, PSMG2, HNRNPC, KLHL5, FEM1A, TRA2A, JARID2, CDYL, CPT1A, URM1, ECPAS, AKIRIN2, CDK16, CSNK1E, TMEM245, MAPRE2, THBS2, FBXL19, POLE3, FAM168A, RESF1, LRFN3, BDH2, ADD3, KNTC1, ETHE1, SPAG9, INO80C, CABLES1, DPAGT1, OBI1, RPS18, FOXP1, UBALD2, GSK3B, MLLT10, TMEM170A, RPL7, GPC6, TRIR, USP25, UIMC1, SGK3, TLE2, MOSPD3, SMAD3, GGA1, IK, SOX2, PRSS8, PPP2R3A, ILF2, ACTMAP, PITX2, TBP, MSC, MYNN, FGFR2, FTL, ANKRD1, COPB1, C1orf54, ALDH7A1, TUBB, GUCD1, ARIH1, PSMC2, ZNF516, RSRC2, RAB17, SAT1, LASP1, USO1, KIF26A, DCAKD, AK3, ZNF646, PLPP5, DNM2, MEX3C, RANBP10, HAS2, NKIRAS1, ZFP36L1, ID1, BMP7, RIPK1, CDK1, MAP3K12, GSPT2, RASA1, TRIM16, JUP, SGTA, LEFTY1, GNAI1, DARS2, CDK17, SDCCAG8, MOBP, TJP3, ALPL, SP2, FBXL14, ZNF701, TRIM22, SNAPC3, ZNF140, MRPL15, E2F3, WDFY2, ZNF664, IGFBP2, UBQLN4, TNRC6A, DIDO1, CLP1, VCAN, UFD1, LAMA4, AP5M1, CCN2, FZD7, HLTF, SPRED1, C12orf60, EIF4G2, CETN3, TNC, KIFBP, CDK12, AKIRIN1, TUBG1, GNPTAB, EAPP, DNAJC2, PIPOX, FICD, RAB4B, VASP, LHPP, IDH3G, KCNMB4, ZIC2, CRIPTO, FAM124A, SCAF1, OARD1, HNRNPA2B1, RNF14, DUSP6, CLN3, ZCCHC14, PPP1R2, PGM2L1, CDK6, MCTS1, HIF1AN, PPP2R1A, APP, RDH10, KIF2C, NUDT4, MYO9A, HDAC2, TIMM8B, EGLN3, GDAP1, MPND, VPS52, CACNA1A, HHEX, TBL1XR1, MINDY2, TIMM23B, MRPS18B, UGT8, EPHA1, GRK3, RPLP1, UBE2W, TAF15, THOP1, TXNRD1, H3-3B, KPNA3, C1orf21, EEF2, SFRP1, PARG, RFX1, OSBPL1A, MRPS23, ZCCHC3, PLEKHG3, CBX5, GNG10, H2BC21, DVL2, TIAL1, CASP9, MRPS27, CEP41, HDGFL2, TRIML2, VRTN, OXA1L, TRIM24, CDC7, UBE2T, RETREG3, ABCF2, STC1, ZCRB1, NUP160, TDRP, PRPSAP1, ZC4H2, TOP2A, CAPZA2, NAXD, PIF1, DHDDS, PRPF38A, ABTB2, ODF2L, OAZ2, POU2F1, SNX1, PPP2R3C, EIF3F, EXOSC9, EPM2AIP1, NAALAD2, FAXDC2, ZNF335, ZFYVE19, UQCR10, KIAA1143, RPS26, STAP2, SORT1, MED12, POLR3G, HNRNPUL1, FGFR1, PSEN2, KIF15, NANOG, CDC42BPA, AUH, ICMT, GJA1, BTG1, TRPC4AP, SLC7A11, DPPA4, HNRNPL, SLC38A2, TIMP4, SLC39A1, ATAD2, GBF1
Column: media-3.xlsx-BENPORATH_SOX2_TARGETS_v2023_1-STANDARD_NAME
Caption: Enrichment Analysis and found that cell stemness-related gene signatures, including OCT4, and NANOG targets (**Table S3**)  Table S3. List of genes of each gene sets for moudule score analysis

Genes (288): CABLES1, SFXN1, CDK14, TSTD2, DUSP6, DHDDS, GJA1, TCF20, HMGB2, FBXW11, BUB3, KIFBP, TAF12, TRIP4, STAT3, UBR5, JUND, TFPT, SPRED1, B3GALT4, TCF7L1, DPPA4, DUSP12, SNRPN, TIMM23B, GRID2, RIF1, RFNG, ATP6V1G1, GPS1, SLIRP, IL1RAPL1, DPYSL2, PIP5K1C, LINGO1, DDX31, UBE2D3, PDCL, ARID1B, OGA, RNF24, ATAD2, GAP43, HMG20A, PRR11, TLE3, TRIM22, ACD, COMMD3, TAL1, JPT1, RESF1, IST1, SULF1, SFRP1, SMIM3, WDR70, MYEF2, ANKRD1, ROR1, PNISR, LRFN3, NEFM, NAA30, KIF15, MAN2C1, FZD10, CBY1, PRDM14, EFL1, TSC22D1, GPC3, SMARCAD1, CA4, PLPP1, TNC, H2BC21, HHEX, PCLAF, EIF2S1, FICD, GADD45G, TNRC6A, GTPBP1, PLAA, COA8, PPP2R1B, LRRN1, PPP2R3A, KANK1, ARMCX5, BLCAP, PARD3, URM1, TGIF2, OBSL1, BMP7, PTPN2, NR2F2, CAPZA2, EOMES, ZIC2, KLF7, KAT6A, THBS2, AUH, MAP3K3, USP44, GAS1, IER5L, KDR, ALKBH1, ANO8, TXN2, SLC4A1AP, DBR1, CDC7, NUCKS1, REST, CDC123, ZIC1, FOXO1, DNAJC9, LRAT, ELAVL2, CNTNAP3, DPH6, CDK17, POU5F1, AMIGO2, POLR3G, OLFML3, ORC1, RBM22, PAK1, MED11, DKK1, NPLOC4, JUP, TBC1D22B, LSG1, ZDHHC6, NUDT5, TOP2A, RPS18, SALL1, RAD51C, SORBS1, ABTB2, KDM3A, AASDH, GLDC, SPAG9, IRX2, PRPF31, ZFP36L1, HESX1, TJP3, CRIPTO, WEE1, RAB5A, PRKRIP1, TALDO1, RDH10, CDC50A, TBL1XR1, HAS2, RPL32, KLF5, FUS, CDC14B, DHRS3, CA2, FGF2, MLLT10, HOXB5, TRA2A, ZIC3, TMEM170A, NAXD, BAG5, NEBL, ZHX2, COL12A1, ID2, FRAT2, CDYL, SET, KCNMB4, GTPBP3, ICMT, NCBP1, FEZ1, PHF8, BUB1B, KATNBL1, JADE1, SOX17, KIAA1143, GRHL2, MED12, SKIL, PRPS1, SGMS1, KLHL5, USP7, FGFR1, ENPP2, RASGRF2, ATP6V1D, CCN2, TCF4, CAVIN3, SRSF4, PARG, COMMD7, MRPL13, RAD54B, CHST5, GNPTAB, STMN2, GNG10, SSBP2, JARID2, KCNN2, ADD3, ZEB2, PIPOX, GTF3C4, WDFY3, CDH1, FGFR2, ARPC5, LAMA4, CACNA2D1, MCC, SNX5, PRPF38A, SUPT7L, SMG5, NANOG, PBDC1, MEIS2, SKA2, OBI1, SFRP2, IFI16, WDR36, H2AJ, NFE2L3, NEFL, MTM1, MAGED2, RIC8B, TCF12, LARGE1, YJU2, EPHA1, JOSD1, INF2, LEFTY2, DPYSL3, WDR20, BAMBI, MKRN1, CPT1A, NAALAD2, UFM1, LHPP, ANKHD1, GATA6, ENTPD1, KLHL4, ZKSCAN5, TRPS1, SLC44A1, DTNA, MSC, ZMPSTE24, PHGDH, OSR1, VPS52, TRIM24, EXOSC9, MMP2, PSMA3, RPS3A, SOX2
Column: media-3.xlsx-BENPORATH_OCT4_TARGETS_v2023_1-STANDARD_NAME
Caption: Enrichment Analysis and found that cell stemness-related gene signatures, including OCT4, and NANOG targets (**Table S3**)  Table S3. List of genes of each gene sets for moudule score analysis

Genes (983): SERPINH1, KIAA1217, RBM22, DUSP12, SRSF4, CDC14B, CFAP298, CER1, STK36, AASDH, PEX1, RESF1, POU4F1, SLC44A1, GLIPR2, GTF2H2, ALG9, KANK1, COL4A6, H2AJ, CHCHD5, RBP1, CCDC174, MRPL27, KCTD2, SF3B5, ATP5PB, WDR81, ID1, AP1S2, MCTS1, HSPBAP1, CDS2, EIPR1, CDC42EP4, RPL21, GANC, TNFRSF12A, SLC7A11, TBL1XR1, AVL9, SUPT7L, JADE1, CALD1, OAZ2, UBE2W, CLN3, TMEM59, CYP2R1, CDK1, CELF2, RBM7, COTL1, DDX23, RASGRF2, WDR6, ZNF185, FERMT1, ANP32A, IGFLR1, SEC24A, GORASP2, TBK1, PNISR, ATP5IF1, ARID1B, GSK3A, FBXO31, METTL8, NEBL, ING1, HMGN4, INPP4A, TOMM40L, NAALAD2, TYW3, BSCL2, KCTD15, LRRN1, DPYSL2, TIMP4, ARID5B, C1orf21, SCNM1, B4GALT6, ENTPD1, ARMC6, PSMD9, NSMCE3, IER5L, RAP1A, AJUBA, CYLD, DNAJB14, RGS10, KLF7, BAG5, CAPZA2, PIM2, OSR1, SERINC3, ING4, CBX3, TBCC, LINGO1, THBS2, SDC4, JARID2, PLIN2, AHSA1, ANP32B, DDX41, AURKA, UFM1, GTF2E1, ILF3, LRIG3, RPP25, SLAIN2, HSPA5, DNAJC8, CETN3, GPN1, HBP1, WDCP, RRS1, SLC36A4, SPRED1, FAM131B, CDC16, TAF12, VLDLR, AP1G1, KRR1, BNIP1, MKKS, ARIH1, AXIN2, C12orf60, REST, ZNF331, P4HA1, PDCL, EEF1E1, DDX18, PDHB, CNN3, SPAG9, MINDY2, MAN2C1, SLC4A1AP, VWA5A, ZNF398, DCAF13, IGDCC4, TCERG1, NEDD4L, GTF3C4, FOXJ2, KDR, RUMY2, DDX49, SNUPN, CACNA2D1, HLTF, MOB3B, RPS26, ETNK1, MCC, RABL3, PCNA, FDPS, HIGD2A, PBX1, CISD1, HSPA4, IFI16, SUMO1, PIP4P1, VRK2, STAT3, RPS13, DPPA4, NANOG, ODF2L, NOP16, DARS2, PGAP3, PSMB5, WBP11, ZNF217, TNRC6A, PAPSS2, ZFP36L1, GXYLT1, PPIL3, SCG5, JPT1, TMSB10, CTSV, ORC6, ARHGAP1, CNOT8, POU5F1, PSMB4, PHTF2, INF2, GGA1, APLP2, VCAN, ANGPT1, RPRD1A, FUS, FBXL14, DDX5, SF3B1, SUPT4H1, ZIC1, MSC, NADSYN1, GRPEL2, ROR1, PODXL, OSBPL1A, ZNF521, SPIRE2, HMBOX1, NCOR1, CFL1, FBXW11, WEE1, S100A11, ZNF286A, GPR108, SMDT1, EXOSC5, TMEM135, PPFIBP1, GNG12, USP10, BCLAF1, ANKMY2, SMIM7, ALKBH1, PLEKHG3, MSL3, EIF2A, RUNX1T1, CDYL, EOMES, FAM124A, CACHD1, FHIT, NDUFB3, RAB38, UBAP2, TIMM23B, COPE, UXS1, RASA1, SMAD3, UBQLN4, CCT7, MDH1, EEF2, EXTL2, PSMB1, USP16, ZNF202, FAXDC2, HMG20A, CCN1, PCLAF, DTX2, STRN, GNA13, BCL9, IWS1, BUB1B, INTS12, CITED2, BZW2, TCAF1, SEPTIN6, NIF3L1, NT5C2, JOSD1, NBR1, GATAD1, FZD10, NSUN3, AKIRIN2, H2BC5, SUGP2, GSTT2, NEMF, PPP2R5C, H2AX, FXR1, VIPAS39, PCNX3, VIM, RAB17, DPCD, FOXO3, EMC7, ZCRB1, NMT1, RYR3, EPS15L1, AP3B1, DNAJC2, PDPN, CSTF1, GOLGA4, MARCHF7, PIGL, HEY2, TRIM24, ACTR1A, THAP1, CRIPTO, PREPL, HNRNPH2, HNRNPA1, LSM3, DHRS3, PERP, CAVIN3, CKS2, RANBP10, RSRC2, MICA, BCAT1, PHF23, OIP5, PRDM14, CFAP68, ZNF551, FEZ1, KIF26A, PRPF31, PHGDH, IDH3A, DDX17, SLC30A7, NVL, DDA1, ZNF281, KDM2A, SLIRP, POLR3D, CALB1, BRK1, ASXL1, SLC1A1, CCN2, ABHD2, GRK3, ANKRD49, MICB, ISCU, ABRACL, UBE2S, ZNRF2, WDR20, NAP1L2, ACTR1B, MLLT10, GYPC, ACSL4, PALB2, GDE1, GLUD1, PNP, LSM5, STXBP2, TALDO1, CA2, KATNB1, SCNN1A, ECPAS, CLDN6, MORF4L2, C1orf54, FEM1A, ALCAM, SHLD2, GAS2L1, ADD3, NFAT5, PRSS8, MYEF2, ATP6V1A, BLCAP, TCEAL8, ZNF684, ZNF300, KDM3A, RBM39, NPAS2, ELP6, EXOSC9, NOC3L, TXNDC5, GNAI1, LRP2, SLC49A4, TCF20, UBALD2, HNRNPUL1, FANCA, MMP2, ARF4, CABLES1, ERBB2, ATG13, MOV10, TRIP4, MSH2, NUSAP1, ROMO1, ZSCAN32, PICALM, MTMR1, SPART, ELL2, DCX, DYM, MAT2B, RAB25, CNBP, RNF24, DHCR7, DVL2, OTUD7B, SHISA6, SENP2, PIK3R2, CCDC93, SOX2, PPP2R3A, ST3GAL2, PRNP, TARBP2, NFS1, SLC39A9, TMEM205, NDUFA13, DNAAF9, HAPSTR1, ARF3, ZNF701, TCF7L2, ZFAND6, BAMBI, OLFML3, H2AC18, SNRPE, PRCP, ARHGAP11A, SC5D, PARP8, DPH6, SLX1B, PPP2R3C, EXOC4, RANGAP1, TLE3, VCPKMT, TRIM22, NFE2L3, ORC1, GSTCD, LCMT2, ALKBH7, B2M, RSPRY1, SSBP3, LMCD1, KHDRBS1, TIAL1, VRTN, URM1, NDUFAF7, TMT1A, PSEN2, SKIL, APH1A, CXADR, KHSRP, EMC9, ISOC2, KNTC1, HELLS, F11R, ATP6V1G1, ADO, H2AC25, PPP2R1A, DCLRE1C, CALM2, ATF4, ATP11C, KPNA3, FOXN3, ZIC2, TTC31, CAV1, NOL6, PLEKHA3, ADAR, SFRP2, SASH1, TMEM259, SEMA3C, GSPT2, TSPAN6, TERF1, TMEM60, ZCCHC3, HNRNPA2B1, DRAM2, TRPC4AP, CDH2, NODAL, YJU2, AQP2, ZNF516, PPP2R1B, RNF2, TMEM87A, APEX2, SALL3, DCTN5, SCAF1, NCAPD2, USP44, VAPB, SGMS1, UNC5D, NIP7, SULF1, BUB3, AMIGO2, RETREG3, DCUN1D5, TAL1, BCKDHA, LRRC49, GOLIM4, MED12, DNAJC9, NME7, MAP3K11, ABHD11, MZT2A, ID2, HSD17B12, ZIC3, B3GALT4, UBE2D3, TFPT, DTNA, ZIK1, IRX2, MPDZ, SFT2D3, MLH1, PMEL, DUSP6, AP2A1, TTF1, RARB, SPARC, RAB3GAP2, TMEM245, GATA6, MARVELD2, SEMA4F, PPP1R2, GPC4, RAB5B, NOLC1, VRK3, COL4A5, RAB15, FANCL, HAS2, SCGB3A2, RBBP4, RBPMS, SERP1, FEM1C, FKBP1B, EHD4, TLCD1, UIMC1, ERCC1, DDX39A, KIAA1143, RPS18, POU2F1, SFI1, SGK3, OSGEP, TCEANC2, CLMP, PNMA1, EIF4B, ACTMAP, SCAF4, BMP2, COMMD7, WWC3, MRE11, NUDT5, SNX1, UFD1, MBOAT2, SET, RAB5A, FOXO1, PBDC1, TBP, LEFTY1, ZC2HC1A, COL7A1, CNN2, RPL32, PALS2, H4C3, SPRY1, TMEM208, TBL1X, ILF2, TNPO1, VPS35, TOP2A, FZD8, PEX2, GNPTAB, CNTNAP3, RBFOX2, SON, XAB2, SERPINA1, SMARCAD1, PARG, MTM1, DHDDS, PRPF38A, RIPK1, PRPF39, YAP1, FAT1, KLHL18, RAD23A, WBP1L, TRIP10, CCDC12, TSC22D1, TBC1D10B, UBP1, ABCB7, COL12A1, RNF31, KATNBL1, IL1RAPL1, COMMD3, LIN37, MAPDA, EIF4G2, RPS27A, GALK2, PSME3IP1, DNM2, PPP1R16B, MAP1LC3B, PSMD14, LRAT, ARMCX1, ANKRD1, APOA2, ICMT, CSNK1E, CHST4, POLL, OTUB1, HESX1, PTPN2, ZEB2, FZD7, CNMD, CALR, UTP14A, DKK1, WDR36, CACNA1A, SUFU, POLR3G, PSMA1, CYP2S1, CIAO2A, CEP95, WDR62, IGFBP3, EGLN3, RAI1, CASP9, ZNF770, FBLN1, TMEM170A, ATG4C, LYPD1, OGA, TUBG1, CLIC1, RBM4, RIF1, TMEM109, IGFBP2, KLF5, VPS52, INO80C, OBI1, GBF1, HHEX, LAMA4, PTN, GDF3, RPS3A, OBSL1, UQCR10, GLA, RFX1, SGK1, ANO8, TLE2, SP2, ASB1, MED25, AK4, ASCC2, CYP1B1, MRPL37, PIPOX, ZNF226, ANXA1, KLHL4, TNC, NMU, JUP, ACOT8, TPX2, FZD2, MMP9, CSTF3, PSMC2, HECTD2, TTF2, MTFR2, MOBP, SAV1, LARS1, MAPK8, SKA2, EXD2, NDUFS2, GART, OXA1L, DIDO1, ZNF664, RNF121, ATAD2, DPM1, ZNF473, AK3, HOXB5, USP7, WDHD1, EHBP1, TIA1, COX6A1, CAND1, SECISBP2, EPM2AIP1, VOPP1, LRFN3, GPC6, LEFTY2, WARS1, R3HDM1, PSENEN, DSCC1, BCL9L, DCAF11, RASL11B, TIAM1, PITX2, SALL1, KLHL5, ZSCAN10, IGF2BP3, TMEM108, GLG1, GRIPAP1, TMED10, SFRP1, COG7, NKTR, MYO3A, MUS81, TRAF7, SS18L2, UBR5, FANCF, RPL17, ZNF174, TFB2M, MORF4L1, TDRP, ENSA, EIF4ENIF1, KCNN2, TMEM123, SMIM3, KDELR3, GJA1, DDX20, HEXIM2, CCT6B, TRIM16, UBE2T, KIF9, FGFR2, C20orf96, SMG5, TRIML2, SELENOP, CDC123, SART3, PHF8, LEPROTL1, CBX5, PKIB, ENPP2, MPV17L2, QARS1, FRAT2, CRYZ, DMXL1, RAD54B, DCAKD, CDK17, CYB5B, FXYD5, USP3, NUP54, ACAT2, PWP1, CDC7, DNAJC16, LHPP, DDIAS, RBM14, GTPBP3, PLPP1, FGF2, MKRN1, LARGE1, EIF2AK3, MEF2A, STK11IP, KIF15, CFAP36, EXPH5, ASAH1, PIH1D1, GNG10, CAAP1, SAT2, IQCK, PKIG, APOM, CIBAR1, CDK6, SORBS1, TAF4B, BAG6, HCFC1R1, SEC22B, UBC, DPYSL3, PTPN1, CDK16, PRPF19, GRHL2, IFT27, CEBPZ, ZFP42, SSBP2, PRR11, RIC8B, TXNRD1, ACADM, PEA15, AMOTL1, WDR77, MRAP2, ITGB1, CHD2, CDH1, MAPK14, LARP7, IFT52, SNRNP70, AKIRIN1, ABCF2, FAM20C, EIF3D, THAP8, COA8, PKMYT1, NAA38, EPHA1, DLGAP5, DHX38, SIN3B, JUN, BMP7, SARAF, CA4, GTPBP1, PRORP, DPAGT1, TMEM160, KRT18, TMEM43, KAT6A, NSD3, FARSA, LRP3, NAXD, TCF7L1, RNF25, SNRPA, H2AZ1, EIF3F, CDC45, RRN3, SLC7A5, CLIC4, ACO2, CARS2, CDK14, FGFR1, SALL2, STC1, PCBP1, WDTC1, APOB, RPLP1, SNRPN, ERH, CPT1A, MED23, CS, SLC40A1, TMEM63A, ZNF112, NUCKS1, CEP20, E2F3, TSC22D2, NAA30, MAP3K12, SEC22C, POLR1A, PTCD3, CEPT1, UBALD1, DESI2
Column: media-3.xlsx-BENPORATH_NANOG_TARGETS_v2023_1-STANDARD_NAME
Caption: Enrichment Analysis and found that cell stemness-related gene signatures, including OCT4, and NANOG targets (**Table S3**)  Table S3. List of genes of each gene sets for moudule score analysis

Genes (378): JARID2, OIP5, NCAPG2, PAK1IP1, PRKX, LGALS8, SLC13A3, AZIN1, RRP15, PSIP1, GINS2, BMPR1A, VSNL1, RUVBL1, CNTNAP2, PRIM2, SLC39A10, LYPLA1, CAMKV, THEMIS2, SPRY4, TEAD4, NOP56, SEPHS1, CNMD, RAB3B, GABRA5, KIF4A, ACTA1, M6PR, SCGB3A2, NFYB, CD24, CEBPZ, KLKB1, NDUFAF4, SOX2, MYO19, FZD7, PODXL, HAS3, FEN1, ZGRF1, DIDO1, CBS, TMEFF1, MTHFD2, AUTS2, SFRP2, SSB, PRDM14, SMS, CDCA5, UNG, SRSF7, EPCAM, HOMER1, CCNB1, USP9X, PYCR2, BOP1, DSG2, NLGN4X, LRIG1, SNRPN, GART, IGF2BP2, NUP37, GLDC, CDC6, DIAPH2, DLGAP5, BIRC5, TMX1, MCM5, HMGB3, SRSF1, RRAS2, ESF1, TMPO, SPC25, ZNF195, PPP2R2B, CRMP1, DNAJB6, NTS, OAZ2, KIF5C, CRIPTO, LGR4, SERBP1, TRIM22, MARS1, ABHD17B, DNMT3B, AP1M2, AEN, SINHCAF, GMNN, MCM6, NTHL1, MAP7, ERBB2, RRM2, SRA1, FUBP1, CYP2S1, POLE2, NODAL, FGF13, SLC7A3, ICE2, GABRB3, BCL2L12, LRP8, NOP16, GAL, BUB1B, SIRT1, TDRP, TENT5B, ABCE1, ALPL, PNN, UTF1, HPS3, SALL2, NUDT1, DDIAS, JADE1, PIK3CB, MRS2, MCM2, CKMT1A, KIF2C, BRWD1, PNISR, CER1, CHEK1, DCLK1, EXOSC9, FABP5, MRE11, HSPA4, EPHA1, ZIC3, PLAAT3, VRTN, PARPBP, CHAF1A, CRABP2, RABGAP1L, PAK1, TCF7L1, ROBO1, PRIM1, GNL3, PMAIP1, ORC1, TTLL12, ILF3, HSPA8, AURKB, GJA1, G3BP1, DBNDD1, CHEK2, TUBB4B, ZNF770, NASP, PRMT3, FZD5, DNA2, CDT1, DDX18, ERCC6L, DEK, GAD1, KPNA2, SCNN1A, ANOS1, ATP1A2, RCC2, CRABP1, PTTG1, GPC4, PITPNC1, IDO1, EGLN3, RPS24, IGF2BP3, ADD2, MIS18A, PTPRZ1, MAT2A, AASS, DHFR, BUB3, AKIRIN1, ECT2, MED14, ETV1, CSE1L, TMEM177, OLFM1, ADGRG2, TNNT1, MICB, FGF2, DDX21, C1QBP, RAP1GAP2, ADA2, CYP26A1, PRKD3, LARP7, SNRPA, POLR3G, CLDN6, PAICS, WDR12, ZNF267, BUB1, EPRS1, DNMT3A, FXR1, TERF1, FKBP5, RNF138, FOXD3, PCDH1, MCM4, LARGE2, MCM3, LSR, RAD54B, MGST1, GPM6B, PUS7, GPRC5B, PDK1, MCM10, CDK1, INTS13, LIN28A, ACTN3, TUBB2B, PRPF40A, CHST7, PLPP1, NOLC1, PRPS1, CDC20, CACHD1, KLHL7, TRIM24, AMD1, PLCB3, RCC1L, FRAT2, RAD51AP1, PASK, RARRES2, SLC6A8, NANOG, GDF3, MDN1, WDHD1, CCNA2, MTF2, MGME1, SLC16A1, MAN2A1, CBX5, DSCC1, SORL1, ZNF589, LRRN1, GNPTAB, NMU, HELLS, SALL4, NUDT21, MSH6, MFGE8, DPPA4, IFITM1, GINS4, ITPR3, NAA15, NLN, PDCD2, ACTC1, FOXO1, SEMA6A, ST6GAL1, GPR176, RBBP8, CDC25A, ESRP1, NUDT15, NMRK2, HESX1, CTSC, LCK, ZIC2, KIFC2, MCM7, SLC29A1, CASP3, PROM1, RFC3, LEFTY1, NCAPH, PPP2R1B, COCH, ELOVL6, DMKN, KAT7, CXADR, ETV4, POU5F1, MAL2, KCNS3, MAD2L2, EPB41L4B, CAPRIN2, NOC3L, G3BP2, COBL, CCAR1, NPM1, PPM1B, PTPN2, MSH2, PIMREG, HMMR, EXOSC5, SLC38A1, NPM3, L1TD1, NFE2L3, MTHFD1, USP44, USO1, RFC4, PARP1, GPR19, ZNF398, FANCL, HMGA1, KRT8, DLG3, MAK16, BRIX1, NOL11, SFRP1, FGFR1, UGP2, PIPOX, NUP107, PUS1, TNPO3, TFAM, ARL5B, MTA3, ADAM23, ZSCAN10, PIM2, HSPD1, HNRNPAB, NDC1, TIA1, SALL1, MIS18BP1, SYNGR3, PFAS, ANGEL2
Column: media-3.xlsx-BENPORATH_ES_1_v2023_1_Hs-STANDARD_NAME
Caption: Enrichment Analysis and found that cell stemness-related gene signatures, including OCT4, and NANOG targets (**Table S3**)  Table S3. List of genes of each gene sets for moudule score analysis

Genes (40): RBM4, RRP9, LIN28A, ETV4, POU5F1, WSCD1, MYBL2, PRKD3, GOLGA7, ERCC6L, DTYMK, AEN, GDF3, HELLS, NANOG, CLDN6, LPAR4, VRTN, EPHX3, DSCC1, L1TD1, CDC25A, EPHA1, SLC5A6, NCAPH, HESX1, ORC1, GJC1, GPR19, DNMT3A, ZIC3, ORC2, PWP2, MCM10, TXLNG, DBNDD1, CYP26A1, CHEK2, PRDM14, CRIPTO
Column: media-3.xlsx-BENPORATH_ES_2_v2023_1_Hs-STANDARD_NAME
Caption: Enrichment Analysis and found that cell stemness-related gene signatures, including OCT4, and NANOG targets (**Table S3**)  Table S3. List of genes of each gene sets for moudule score analysis

Genes (43): PTCH1, HEY2, HDAC11, MYC, NOTCH4, DLL1, FZD1, GNAI1, AXIN1, WNT5B, JAG2, SKP2, RBPJ, ADAM17, DKK4, DKK1, NCSTN, FZD8, JAG1, CUL1, MAML1, WNT6, TP53, HDAC5, PPARD, STUB1, NOTCH1, NKD1, CSNK1E, CTNNB1, WNT1, AXIN2, TCF7, KAT2A, HEY1, CCND2, PSEN2, NUMB, NCOR2, FRAT1, DVL2, HDAC2, LEF1
Column: media-3.xlsx-Hallmark_beta_cat_target-STANDARD_NAME
Caption: Enrichment Analysis and found that cell stemness-related gene signatures, including OCT4, and NANOG targets (**Table S3**)  Table S3. List of genes of each gene sets for moudule score analysis

Paper: PMC10153265
